Paper: PMC7432402
Source: Rummagene, which extracts columns of genes from supplementary tables. Genes are given as human symbols even where the study used another organism, and not in the table's order.

Column: ijms-21-05281.nxml--MicroRNAs_in_Long-Lived_Individuals
Caption: **Table 3**  MicroRNA expression in the skin of long-lived individuals with a prediction of functional miRNA targetsADAM28BNIP3LCOL1A2CNRIP1BMP2CNR1E2F1CASP3
Genes (19): RXRA, SPTBN1, PTEN, HAS2, USP45, MITF, SIRT7, KRT10, KRT5, PAK5, E2F3, CNR1, SMAD1, JAK1, SIRT5, MMP3, NOTCH2NLA, SMAD4, CSF1

Column: ijms-21-05281.nxml--Predicted_Gene_Targets_for_microRNA
Caption: **Table 3**  MicroRNA expression in the skin of long-lived individuals with a prediction of functional miRNA targetsADAM28BNIP3LCOL1A2CNRIP1BMP2CNR1E2F1CASP3
Genes (8): CASP3, ADAM28, E2F1, BNIP3L, CNRIP1, BMP2, CNR1, COL1A2
